Paper: PMC12308531
Gene lists read by software from the paper's tables and supplementary files (Rummagene). Names were converted to human gene symbols, whatever the organism studied; row order is not kept.

Column: rsob.250200.nxml-Table_1-gene_ID
Genes (18): APP, BSCL2, CDC42, CFAP68, CMC2, FKBP11, KIF2A, KRT8, LDHA, MEAF6, OCIAD1, PFN2, RABGAP1L, RTN4, SEPTIN6, SGCE, STRADA, TPD52L2
